Paper: PMC12254500
Source: Rummagene, which extracts columns of genes from supplementary tables. Genes are given as human symbols even where the study used another organism, and not in the table's order.

Column: 41467_2025_61626_MOESM3_ESM.xlsx-NRBP1_2_interactors-Gene_names
Genes (106): ADNP, ATXN1, ATXN1L, ATXN2L, C12orf57, CBX3, CCDC6, CCDC88C, CCNT1, CCP110, CD2BP2, CEP97, CHD4, CHLSN, CIC, CKAP5, CYFIP1, DAZAP1, DDX23, DDX6, DENND4C, DHX29, EFTUD2, EIF3A, EIF3I, ELOB, ELOC, EPS8L2, FAM120C, FMR1, FOXK1, FXR1, FXR2, G3BP1, G3BP2, GATAD2A, HDAC2, HDAC3, INPPL1, KANK2, KCTD3, KIF24, KIFC1, LARP1, MOV10, MPG, MTA2, MTREX, MUC5AC, NCKAP1, NCOR2, NHSL3, NRBP1, NRBP2, NT5DC2, NUFIP2, PABPC1, PABPC4, PAWR, PBX2, PNPLA6, PPFIBP1, PPP1R13L, PRPF6, PRPF8, PRRC2A, PRRC2B, PTPN23, PUM2, PURA, PURB, RBBP8NL, RBM10, RBM47, RC3H1, RER1, RPL21, RPL27A, RPL32, RPL4, RPRD2, SAMD1, SGF29, SHKBP1, SNRNP200, SNRNP40, SRRM1, SRRM2, SUPT7L, TAF5L, TAF6L, TAF9B, TANC2, TBL1X, TBL1XR1, TJAP1, TSC22D1, TSC22D2, UBAP2, UPF1, USP32, USP39, WASF2, YBX1, ZCCHC8, ZNF609

Column: 41467_2025_61626_MOESM3_ESM.xlsx-overlap_with_ORF1p_interactors-Overlap_of_Genes_identified_in_our_MS_data_with_published_ORF1_interactors_or_L1_regulators
Genes (11): CCNT1, DDX23, DDX6, G3BP1, LARP1, MOV10, PABPC1, PABPC4, PURA, UPF1, YBX1

Column: 41467_2025_61626_MOESM4_ESM.xlsx-siNRBP1_RNAseq-GeneName
Genes (96): ACTL8, ADAMTS13, ADIRF, AK4, ALDH1A2, ANKRD1, AOX1, AP3B2, APLP1, ATP6V0A4, BDKRB2, BRME1, CA11, CCN3, CD177, CLCNKA, CLIC3, CNTNAP1, COL18A1, CRYAB, DHRS2, DOCK3, DUSP2, ECM2, EHF, FAP, FBXL22, FGFBP1, FRAT1, FST, GCNA, GCNT3, GDF15, GLDC, GPM6B, GXYLT2, H2AC25, HHIPL2, HIC1, HOXB3, ID1, ID2, IFI44L, IL32, INHA, INPP5D, ISG20, ITGBL1, KLHL3, KLHL31, KLHL35, KRT80, LGSN, MAGIX, MAP1A, MESP1, MFAP5, MISP3, MRO, MST1, MYO1A, NCCRP1, NRBP1, NT5E, NT5M, PANX2, PCYOX1L, PJVK, PLAC8, PRDM12, PRKCB, PSD, PSG4, RASGRP3, RIPK4, RXFP1, SCNN1D, SDSL, SH3TC2, SLC26A9, SMARCA1, SMIM29, SOCS2, SRXN1, TAGLN, TLE6, TLR3, TMEM129, TXNIP, UNC13A, VGF, VIT, VSIG10L, ZNF222, ZNF25, ZNF862

Column: 41467_2025_61626_MOESM4_ESM.xlsx-siNRBP2_RNAseq-GeneName
Genes (651): ABCA1, ABCA4, ABCA8, ABCB1, ABL2, ACTA2, ACYP2, ADAM8, ADAMTS5, ADGRG3, ADGRL4, ADPRHL1, ADSS1, AFAP1L1, AKR1B1, AKT1S1, ALCAM, ALDH1L2, ALDH3A1, ALPG, ALPP, AMOTL2, ANAPC15, ANGPTL4, ANK1, ANKFN1, ANKRD1, ANKRD33B, ANXA8L1, AP4S1, APH1A, APOL1, APOL3, ARG2, ARHGEF28, ARID5A, ARIH1, ARL2BP, ARL6IP5, ARNT2, ARPP19, ARSI, ASL, ASZ1, ATP6AP2, ATP6V0C, ATP8B3, AVPR2, B3GLCT, BAIAP3, BAMBI, BCAM, BCHE, BDKRB1, BDKRB2, BICRAL, BIRC3, BMF, BMP4, BNC2, BRSK2, BTBD3, BTN2A2, C10orf90, C12orf57, C1QL4, C1R, C1S, C2CD4A, C2CD4C, CACNA1G, CADM4, CALHM2, CAPN5, CARD6, CARD9, CASP1, CBLB, CBR4, CBX7, CCDC62, CCDC7, CCL5, CCN1, CCN3, CCND3, CCNE1, CCNE2, CCNG2, CD109, CD177, CD274, CDK14, CDK5R1, CDKN1A, CEP85, CFAP263, CFAP45, CFH, CFI, CHMP4A, CHRND, CILK1, CLDN1, CLDN4, CLIP4, CNDP2, CNGB1, CNRIP1, COL16A1, COL18A1, COL27A1, COL3A1, COL4A3, COL4A4, COL7A1, COPG2, CORO1C, CORO2A, CPED1, CPNE3, CREBRF, CREG2, CSDC2, CTNND1, CTSS, CTSV, CTTNBP2NL, CYP24A1, CYP27C1, CYP2S1, CYP4X1, DALRD3, DAPK2, DCAF4L1, DCN, DDAH2, DDR1, DERL2, DGAT2, DISP2, DIXDC1, DKK1, DLC1, DLX3, DNAH17, DNAJB9, DNAJC13, DOCK8, DRAM1, DRAP1, DTD1, DTX2, DUSP10, DUSP18, DZIP3, EAF2, ECM1, EDIL3, EDNRA, EFHD1, EFL1, EGF, EHBP1L1, EHF, EID3, EIF2AK4, ELFN1, ELOVL3, EPB41L4A, EPB41L5, EPGN, EPS8L1, ERGIC1, ERMP1, ESPN, ETNK2, ETV4, ETV5, EVA1A, EVA1B, EVPLL, EXD2, F11R, FA2H, FAM111A, FAM114A1, FAM151B, FAM167B, FAM171A2, FAM20A, FAM227A, FAM234B, FAM43A, FAM81A, FAT4, FBH1, FBN1, FBXO32, FBXO43, FBXW4, FGD3, FGF2, FGFBP1, FGFBP3, FHIP2A, FN1, FNDC3A, FOXC2, FOXH1, FOXL1, FRMD4B, FST, FTCDNL1, FUT4, FXN, FZD2, GAB2, GAN, GBP3, GCNT3, GCOM1, GDF11, GDF15, GDPD1, GGA3, GLDC, GLIS3, GLMP, GLS, GLYCTK, GPM6B, GPNMB, GPR155, GPR176, GPR87, GPRC5B, GPT2, GRAMD2B, GREB1, GREB1L, GSTM4, GYG2, H2BC21, H2BC9, H3C6, HAPLN3, HAS3, HAX1, HBP1, HDAC9, HELZ2, HES2, HEY2, HIRIP3, HOXA1, HOXC4, HR, HSD17B8, HSD3B7, HSPA2, HSPB7, ID2, IER3IP1, IFI44, IFIT1, IFIT2, IFIT3, IFRD2, IGFBP4, IGSF1, IGSF10, IGSF8, IL15, IL18R1, IL32, IL34, IL7R, INPP4B, IRAK2, ISG15, ISYNA1, ITGA3, ITGB6, ITGBL1, ITM2C, ITPK1, KAT5, KATNAL1, KCND1, KCNN4, KCNT2, KDM5B, KIAA1191, KIF5B, KLHL3, KPNA5, KRT15, KRT18, KRT81, LAMA4, LAPTM5, LATS2, LDAF1, LFNG, LGSN, LHFPL2, LHX2, LIPH, LIPT2, LMLN, LMO1, LOXL3, LPL, LRIG1, LRRC20, LRRC7, LXN, MAMDC2, MAMDC4, MAML2, MANBA, MAP3K4, MAP3K6, MAPK4, MASTL, MATN3, MB, MECOM, MFSD6, MGP, MICB, MILR1, MINAR1, MITF, MKS1, MLKL, MMP19, MOCS2, MORN2, MPND, MRPL11, MSH2, MSLN, MST1R, MT-ATP8, MT2A, MTA1, MUC16, MVP, MYBL2, MYL6B, MYLK4, MYO1E, MYOM1, MYRF, NAA50, NACC2, NBPF3, NCBP2, NCCRP1, NCF2, NCOA4, NDRG2, NDUFA5, NDUFAB1, NDUFAF2, NECTIN2, NEFH, NEK10, NEK4, NEU1, NFAM1, NFAT5, NFATC2, NFIX, NFKBIE, NIPA1, NIPAL1, NKIRAS2, NLGN3, NOTCH2, NRBP2, NSMF, NTN4, NUBPL, NUDT3, NUSAP1, NYAP2, OGDHL, OLFML2B, ORAI2, OSBP2, OSBPL5, OTUD1, OVGP1, P2RX4, P4HA3, PABPC3, PACSIN3, PANX2, PARD6A, PARP10, PBLD, PBX2, PCDH9, PCK2, PDCD1LG2, PDGFRB, PDK1, PDZK1IP1, PEAR1, PEDS1, PI4K2B, PID1, PIK3IP1, PITPNC1, PKIG, PKP3, PLA2G15, PLAAT4, PLAT, PLEKHG2, PLEKHH2, PLIN1, PLPPR3, PLSCR4, PLXNA2, PLXNA3, PLXND1, PM20D2, PODXL, POGLUT2, POMGNT2, POU3F2, PPEF1, PPIC, PPL, PPM1K, PPME1, PPP1R3C, PPP2R5B, PPP6R1, PRKACA, PRKCA, PRKCB, PRKCE, PRNP, PRRG4, PRSS23, PRSS8, PSCA, PSG1, PSG4, PSG5, PTCD1, PTGES, PTGR1, PTPRB, PTPRJ, PTPRQ, PTPRR, PTRH1, RAB42, RAB8B, RAD23A, RAP1GAP, RARRES2, RASGRP3, RCN3, REPS2, RGS14, RGS2, RHNO1, RHOBTB1, RHOT1, RIGI, RING1, RNF14, RNF150, RNF38, RNF44, RPS28, RTEL1, RXFP1, RYK, S100A10, S100A14, S100P, S1PR3, SAA1, SACK1A, SAMD12, SAMD9L, SAMTOR, SCAMP5, SCMH1, SCML2, SCN1B, SDC2, SDF2L1, SEC23A, SECISBP2, SERPINB7, SERPINF1, SFN, SFXN3, SGPL1, SH2D5, SH2D6, SH3BP1, SH3D19, SHISA4, SHISAL1, SIRT4, SLC12A3, SLC12A8, SLC16A3, SLC16A4, SLC16A9, SLC17A5, SLC1A4, SLC1A5, SLC22A15, SLC22A23, SLC25A27, SLC25A42, SLC29A4, SLC2A6, SLC35D2, SLC38A4, SLC39A1, SLC47A1, SLC7A11, SLC7A8, SLFN12, SLPI, SMARCA1, SMOX, SMURF2, SMYD2, SNAP23, SNN, SORBS1, SORD, SP140L, SPC24, SPINK5, SPIRE1, SPOPL, SPTSSA, SSRP1, ST14, ST3GAL5, STARD10, STARD13, STAT3, STK38L, STN1, STXBP1, SULF1, SUMO3, SUSD1, SUSD2, SYNRG, SYT1, SYT7, TAF7L, TAGLN, TAPBPL, TBX19, TC2N, TCF7, TCF7L1, TCTN1, TDRD7, TDRKH, TFPI, TLE4, TLR1, TLR3, TM4SF4, TMC6, TMCO1, TMEM150A, TMEM223, TMEM231, TMEM245, TMEM38A, TMEM52, TMEM52B, TMEM63B, TMEM67, TMX3, TMX4, TNFAIP3, TNFRSF10D, TNFRSF11A, TNFRSF12A, TNFRSF9, TOGARAM2, TP53INP1, TPI1, TPM4, TRAPPC3L, TRIM2, TRIM62, TRPC4AP, TRPV1, TSACC, TSPAN10, TTC7A, TTYH2, TUBA1A, TXNIP, TXNRD3, TYW2, U2AF1, UBA7, UBALD2, UBE2N, UBE2Z, ULK3, UNC13D, UNC5A, UNC5B, USP14, VAV3, VPS4A, VSIG10L2, VSIR, WDR54, WEE1, WFDC1, WNT9A, YPEL3, ZC3H12D, ZEB2, ZFYVE1, ZNF343, ZNF367, ZNF544, ZNF567, ZNF575, ZNF678, ZNF778, ZNF831, ZNF837, ZNF850, ZNF862, ZNF875

Column: 41467_2025_61626_MOESM8_ESM.xlsx-Fig_6-Fig_6e; 41467_2025_61626_MOESM8_ESM.xlsx-Fig_6-Unnamed_16
Genes (11): CCL5, IFI44, IFIT1, IFIT2, IL32, IL34, IL7R, ISG15, MMP19, RIGI, TLR1

Column: 41467_2025_61626_MOESM8_ESM.xlsx-Supplementary_Fig_10-Unnamed_1; 41467_2025_61626_MOESM8_ESM.xlsx-Supplementary_Fig_10-Unnamed_16
Genes (12): CCL5, IFI44, IFIT1, IFIT2, IL32, IL34, IL7R, ISG15, MMP19, NRBP2, RIGI, TLR1
